Paper: PMC10800702
Gene lists read by software from the paper's tables and supplementary files (Rummagene). Names were converted to human gene symbols, whatever the organism studied; row order is not kept.

Column: fpubh-11-1341871.nxml-Table_1-Criteria
Genes (6): C7, C6, C3, C5, C2, C4A
